Paper: PMC4491626
Source: Rummagene, which extracts columns of genes from supplementary tables. Genes are given as human symbols even where the study used another organism, and not in the table's order.

Column: fmicb-06-00653.nxml--Gene
Caption: Table **2**  Primer sets used for qRT-PCRBECN1MAP1LC3BATG7ATG5SQSTM1LAMP1GAPDH
Genes (7): ATG5, ATG7, BECN1, GAPDH, LAMP1, MAP1LC3B, SQSTM1
